Gene lists read by software from the paper's tables and supplementary files (Rummagene). Names were converted to human gene symbols, whatever the organism studied; row order is not kept.

Genes (1202): A1CF, AANAT, ABRAXAS1, ABRAXAS2, ACACA, ACTA2, ACTB, ACTL6A, ACTL6B, ACTR3B, ACTR5, ACTR6, ACTR8, ADNP, AEBP1, AEBP2, AHCTF1, AICDA, AIRE, AKAP1, AKNA, ALG1, ALG13, ALKBH1, ANP32A, ANP32B, ANP32E, APBB1, APEX1, APOBEC1, APOBEC2, APOBEC3A, APOBEC3B, APOBEC3C, APOBEC3D, APOBEC3F, APOBEC3G, APOBEC3H, APP, ARID1A, ARID1B, ARID2, ARID3B, ARID4A, ARID4B, ARID5A, ARID5B, ARL6IP4, ARRB1, ART1, ART3, ART4, ART5, ASF1A, ASF1B, ASH1L, ASH2L, ASPNAT, ASXL1, ASXL2, ASXL3, ATAD2, ATAD2B, ATE1, ATF2, ATF7IP, ATF7IP2, ATM, ATN1, ATR, ATRX, ATXN7, ATXN7L3, AURKA, AURKB, AURKC, AVEN, BABAM1, BABAM2, BACC1, BAHD1, BANP, BAP1, BARD1, BAZ1A, BAZ1B, BAZ2A, BAZ2B, BCOR, BCORL1, BDP1, BLM, BMAL1, BMI1, BPTF, BRCA1, BRCA2, BRCC3, BRD1, BRD2, BRD3, BRD4, BRD7, BRD8, BRD9, BRDT, BRMS1, BRMS1L, BRPF1, BRPF3, BRWD1, BRWD3, BTAF1, BUB1, CACNA1A, CAND1, CARM1, CASR, CBX1, CBX2, CBX3, CBX4, CBX5, CBX6, CBX7, CBX8, CCN5, CDC5L, CDC6, CDC73, CDK1, CDK17, CDK2, CDK2AP1, CDK3, CDK5, CDK7, CDK9, CDY1, CDY1B, CDY2A, CDY2B, CDYL, CDYL2, CEBPA, CEBPB, CEBPE, CECR2, CENPA, CENPB, CENPC, CENPH, CENPI, CENPL, CENPM, CENPN, CENPO, CENPU, CENPW, CHAF1A, CHAF1B, CHAT, CHD1, CHD1L, CHD2, CHD3, CHD4, CHD5, CHD6, CHD7, CHD8, CHD9, CHEK1, CHRAC1, CHTOP, CHUK, CIRSR, CIT, CLNS1A, CLOCK, CORO2A, COX6A1, CRAMP1, CRB2, CREBBP, CSNK2A1, CSNK2B, CTBP1, CTBP2, CTCF, CTCFL, CTR9, CUL1, CUL2, CUL3, CUL4A, CUL4B, CUL5, CXXC1, CYP11A1, CYP2A13, CYP2B6, CYP2C19, CYP3A7, DACT3, DAPK3, DAXX, DDB1, DDB2, DDX21, DDX50, DEF8, DEK, DGKG, DHX9, DIDO1, DMAP1, DNAJC1, DNAJC2, DND1, DNMT1, DNMT3A, DNMT3B, DNMT3L, DNTTIP2, DOT1L, DPF1, DPF2, DPF3, DPPA3, DPY30, DR1, DTX1, DTX2, DTX3L, DZIP3, E2F6, EED, EEF1A2, EHMT1, EHMT2, EID1, EID2, EID2B, ELP1, ELP2, ELP3, ELP4, ELP5, ELP6, EMSY, ENC1, ENY2, EP300, EP400, EPC1, EPC2, ERBB4, ERCC6, ERCC6L, ERCC6L2, ERN1, ESCO1, ESCO2, ESPL1, ETV6, EXOSC1, EXOSC2, EXOSC3, EXOSC4, EXOSC5, EXOSC6, EXOSC7, EXOSC8, EXOSC9, EYA1, EYA2, EYA3, EYA4, EZH1, EZH2, FAM171B, FBL, FBRS, FBRSL1, FBXL19, FBXO11, FGF19, FICD, FOXA1, FOXO1, FOXP1, FOXP2, FOXP3, FOXP4, FXR2, G2E3, GADD45A, GADD45B, GADD45G, GATA1, GATA3, GATA4, GATA5, GATA6, GATAD1, GATAD2A, GATAD2B, GFI1, GFI1B, GLYAT, GLYR1, GMPS, GNPNAT1, GPS2, GSE1, GTF2I, GTF3C2, GTF3C4, H1-0, H1-1, H1-10, H1-2, H1-3, H1-4, H1-5, H1-6, H1-7, H1-8, H2AB1, H2AB2, H2AB3, H2AC1, H2AC11, H2AC12, H2AC13, H2AC14, H2AC15, H2AC16, H2AC17, H2AC18, H2AC19, H2AC20, H2AC21, H2AC25, H2AC4, H2AC6, H2AC7, H2AC8, H2AJ, H2AX, H2AZ1, H2AZ2, H2BC1, H2BC11, H2BC12, H2BC13, H2BC14, H2BC15, H2BC17, H2BC18, H2BC21, H2BC26, H2BC3, H2BC5, H2BC9, H2BW1, H2BW2, H3-3A, H3-3B, H3-4, H3-5, H3C1, H3C10, H3C11, H3C12, H3C13, H3C14, H3C15, H3C2, H3C3, H3C4, H3C6, H3C7, H3C8, H4C1, H4C11, H4C12, H4C13, H4C14, H4C15, H4C16, H4C2, H4C3, H4C4, H4C5, H4C6, H4C7, H4C8, H4C9, HASPIN, HAT1, HCFC1, HCFC2, HDAC1, HDAC10, HDAC11, HDAC2, HDAC3, HDAC4, HDAC5, HDAC6, HDAC7, HDAC8, HDAC9, HDGF, HDGFL1, HDGFL3, HELLS, HIF1AN, HINFP, HIRA, HIRIP3, HJURP, HLCS, HLTF, HMG20A, HMG20B, HMGA1, HMGB1, HMGN1, HMGN2, HMGN3, HMGN4, HMGN5, HORMAD1, HORMAD2, HP1BP3, HR, HSPA1A, HSPA1B, HUWE1, HYAL1, IKZF1, IKZF3, IL4I1, ING1, ING2, ING3, ING4, ING5, INO80, INO80B, INO80C, INO80D, INO80E, INTS12, IQGAP2, ITGB3BP, JADE1, JADE2, JADE3, JAK2, JARID2, JAZF1, JDP2, JMJD1C, JMJD4, JMJD6, JMJD7, KANSL1, KANSL2, KANSL3, KAT2A, KAT2B, KAT5, KAT6A, KAT6B, KAT7, KAT8, KATNA1, KDM1A, KDM1B, KDM2A, KDM2B, KDM3A, KDM3B, KDM4A, KDM4B, KDM4C, KDM4D, KDM4E, KDM5A, KDM5B, KDM5C, KDM5D, KDM6A, KDM6B, KDM7A, KDM8, KEAP1, KLK5, KMT2A, KMT2B, KMT2C, KMT2D, KMT2E, KMT5A, KMT5B, KMT5C, L3MBTL1, L3MBTL2, L3MBTL3, L3MBTL4, LAS1L, LBR, LEO1, LIN9, LRP1B, LRWD1, LSM11, LYVE1, MACROH2A1, MACROH2A2, MAD2L2, MAOA, MAOB, MAP3K7, MAPKAPK3, MAST1, MASTL, MAU2, MAX, MAZ, MBD1, MBD2, MBD3, MBD3L1, MBD3L2, MBD4, MBD5, MBD6, MBIP, MBTD1, MCM2, MCRS1, MDC1, MEA1, MEAF6, MECP2, MED4, MEN1, MGA, MIER1, MIS18A, MLH1, MLLT1, MLLT10, MLLT3, MLLT6, MORF4L1, MORF4L2, MOV10, MPHOSPH8, MRGBP, MRM3, MSH6, MSL1, MSL2, MSL3, MST1, MTA1, MTA2, MTA3, MTF2, MYB, MYBBP1A, MYBL1, MYBL2, MYO18A, MYO1C, MYO1F, MYPOP, MYSM1, MYT1, MYT1L, NAA10, NAA30, NAA40, NAA60, NAGS, NAP1L1, NAP1L2, NAP1L3, NAP1L4, NAP1L5, NASP, NAT10, NBN, NCAPD2, NCAPD3, NCAPG, NCAPG2, NCAPH, NCOA1, NCOA2, NCOA3, NCOA6, NCOR1, NCOR2, NDUFB10, NEK6, NEK9, NFRKB, NFX1, NFYB, NFYC, NIPBL, NMT2, NOC2L, NOTCH2, NPAS2, NPFFR2, NPM1, NPM2, NPM3, NPTXR, NSD1, NSD2, NSD3, NSL1, NSMCE1, NUCLEOLIN, NUP50, OFD1, OGA, OGT, OIP5, OR10C1, OR10H1, OR10H2, OR10H3, OR10H4, OR11A1, OR12D2, OR12D3, OR13D1, OR1A1, OR1A2, OR1D2, OR1D5, OR1E1, OR1E2, OR1F1, OR1I1, OR1K1, OR1L4, OR1M1, OR1N2, OR1Q1, OR2A4, OR2A7, OR2B2, OR2B3, OR2C1, OR2D2, OR2F2, OR2G2, OR2G3, OR2H2, OR2J2, OR2J3, OR2K2, OR2L3, OR2M2, OR2S2, OR2T3, OR2V2, OR2W1, OR3A1, OR3A2, OR3A3, OR4F3, OR4F5, OR4K1, OR4K14, OR4Q3, OR51A4, OR51B2, OR51G1, OR52A1, OR52D1, OR52K1, OR5AC2, OR5AK2, OR5AN1, OR5B2, OR5B3, OR5C1, OR5D13, OR5F1, OR5I1, OR5V1, OR6B1, OR6C1, OR6C2, OR6C3, OR7A10, OR7A17, OR7C1, OR7C2, OR7D4, OR7G1, OR8B2, OR8B3, OR8J1, OR9G1, ORC1, OTC, PADI1, PADI2, PADI3, PADI4, PAF1, PAGR1, PAK2, PARG, PARP1, PARP10, PARP11, PARP12, PARP14, PARP15, PARP16, PARP2, PARP3, PARP4, PARP8, PARP9, PARS2, PATZ1, PAXIP1, PBK, PBRM1, PCGF1, PCGF2, PCGF3, PCGF5, PCGF6, PCNA, PCYOX1, PDP1, PDS5B, PELP1, PER1, PHC1, PHC2, PHC3, PHF1, PHF10, PHF11, PHF12, PHF13, PHF14, PHF19, PHF2, PHF20, PHF20L1, PHF21A, PHF21B, PHF23, PHF3, PHF6, PHF7, PHF8, PHIP, PHRF1, PIN1, PIWIL4, PKM, PKN1, PLAC1, PLEKHA4, PLK1, PNMA8A, POGZ, POLD3, POLE3, POLE4, POLR3D, PPARGC1A, PPM1G, PPOX, PPP1R13L, PPP2CA, PPP2R1B, PPP2R5A, PPP2R5B, PPP2R5C, PPP2R5D, PPP2R5E, PPP4C, PPP4R2, PPP4R3A, PPP4R3B, PRDM1, PRDM11, PRDM12, PRDM13, PRDM14, PRDM16, PRDM2, PRDM4, PRDM5, PRDM6, PRDM7, PRDM8, PRDM9, PRKAA1, PRKAA2, PRKAB1, PRKAB2, PRKAG1, PRKAG2, PRKAG3, PRKCA, PRKCB, PRKCD, PRKDC, PRM1, PRM2, PRM3, PRMT1, PRMT2, PRMT3, PRMT5, PRMT6, PRMT7, PRMT8, PRMT9, PRPF31, PRR14, PRSS23, PSIP1, PWWP2B, PYGO1, PYGO2, PYROXD2, RAD21, RAD51, RAD51AP1, RAD54B, RAD54L, RAD54L2, RAG1, RAG2, RAI1, RARA, RB1, RBBP4, RBBP5, RBBP6, RBBP7, RBMXL2, RBP1, RBX1, RCC1, RCOR1, RCOR2, RCOR3, RERE, REST, REXO1, RFX5, RIMS1, RING1, RIOX1, RIOX2, RLIM, RMI1, RNF168, RNF17, RNF2, RNF20, RNF40, RNF8, RNMT, RPL10, RPL10A, RPL11, RPL12, RPL14, RPL18, RPL19, RPL23, RPL24, RPL27, RPL32, RPL34, RPL35A, RPL36, RPL37, RPL37A, RPL4, RPL5, RPL6, RPL7, RPL7A, RPL9, RPLP2, RPS11, RPS13, RPS14, RPS15A, RPS17, RPS26, RPS27A, RPS3, RPS3A, RPS6KA3, RPS6KA4, RPS6KA5, RPS7, RPS8, RPS9, RRP8, RSF1, RSL1D1, RUVBL1, RUVBL2, RYBP, SAFB, SAP130, SAP18, SAP25, SAP30, SAP30L, SAT1, SAT2, SATB1, SATB2, SATL1, SCG2, SCMH1, SCML2, SCML4, SENP1, SENP3, SERPIND1, SET, SETBP1, SETD1A, SETD1B, SETD2, SETD3, SETD4, SETD5, SETD6, SETD7, SETDB1, SETDB2, SETMAR, SF3B1, SF3B3, SFMBT1, SFMBT2, SFPQ, SGF29, SGO1, SGO2, SH3TC2, SHMT2, SHPRH, SIN3A, SIN3B, SIRT1, SIRT2, SIRT3, SIRT4, SIRT5, SIRT6, SIRT7, SKP1, SLC26A3, SLC2A5, SLF1, SMARCA1, SMARCA2, SMARCA4, SMARCA5, SMARCAD1, SMARCAL1, SMARCB1, SMARCC1, SMARCC2, SMARCD1, SMARCD2, SMARCD3, SMARCE1, SMC1A, SMC1B, SMC2, SMC3, SMC4, SMNDC1, SMOX, SMYD1, SMYD2, SMYD3, SMYD4, SMYD5, SNAI2, SNAPC4, SND1, SOX10, SP1, SP100, SP110, SP140, SPEN, SPI1, SPOP, SRCAP, SRRM2, SRSF1, SRSF3, SRSF7, SS18, SS18L1, SS18L2, SSRP1, ST18, STAG1, STAG2, STAG3, STK31, STK4, SUDS3, SUPT16H, SUPT20H, SUPT3H, SUPT6H, SUPT7L, SUV39H1, SUV39H2, SUZ12, SYNCRIP, SYT4, TADA1, TADA2A, TADA2B, TADA3, TAF1, TAF10, TAF12, TAF1L, TAF2, TAF3, TAF4, TAF5, TAF5L, TAF6, TAF6L, TAF7, TAF8, TAF9, TAF9B, TARBP1, TBL1X, TBL1XR1, TCEA1, TCEA2, TCEAL1, TCEAL8, TCF19, TCF20, TDG, TDRD3, TDRD6, TDRD7, TDRD9, TDRKH, TERF1, TERF2, TERF2IP, TET1, TET2, TET3, TEX10, TFDP1, TFPT, THUMPD2, TLE1, TLE2, TLE4, TLK1, TLK2, TMX2, TNNT1, TNP1, TNP2, TONSL, TOP2A, TOP2B, TP53, TP53BP1, TRDMT1, TRERF1, TRIM16, TRIM24, TRIM27, TRIM28, TRIM33, TRRAP, TSSK6, TTF2, TTK, TYW5, UBAP2L, UBE2A, UBE2B, UBE2D1, UBE2D3, UBE2E1, UBE2H, UBE2N, UBE2T, UBN1, UBR2, UBR5, UBR7, UCHL5, UHRF1, UHRF2, UIMC1, USP11, USP12, USP15, USP16, USP17L2, USP21, USP22, USP3, USP36, USP44, USP46, USP49, USP7, UTY, VDR, VPS72, VPS8, VRK1, WAC, WASL, WDHD1, WDR5, WDR77, WDR82, WFDC5, WSB2, XRCC1, YAF2, YEATS2, YEATS4, YWHAB, YWHAE, YWHAZ, YY1, ZBTB16, ZBTB2, ZBTB33, ZBTB7C, ZCWPW1, ZFP57, ZGPAT, ZHX1, ZKSCAN2, ZMYM2, ZMYM3, ZMYND11, ZMYND8, ZNF195, ZNF217, ZNF335, ZNF516, ZNF524, ZNF532, ZNF541, ZNF546, ZNF584, ZNF592, ZNF598, ZNF648, ZNF653, ZNF687, ZNF711, ZNHIT1, ZRANB3, ZSWIM2, ZSWIM4, ZZZ3
Column: 13148_2023_1498_MOESM4_ESM.xlsx-S4-Gene; 13148_2023_1498_MOESM3_ESM.xlsx-GU-pBT-7_Replicate_1-id; 13148_2023_1498_MOESM3_ESM.xlsx-GU-pBT-7_Replicate_2-id; 13148_2023_1498_MOESM3_ESM.xlsx-GU-pBT-19_Replicate_1-id; 13148_2023_1498_MOESM3_ESM.xlsx-GU-pBT-19_Replicate_2-id
Caption: model and the ED50 (median effective dose) using the R package drc (Additional file **4**)  Additional file 4: Supplementary tables 3–6. ED50 analysis of UBE2N inhibitor (S3), gRNA sequences used in CRISPR knockout library (S4) and for validation (S5), and PCR primers (S6)

Genes (15): CENPO, CHD4, EED, FBL, KANSL1, KANSL3, LSM11, OR1A2, PLK1, PRMT5, SF3B1, TAF12, TAF2, UBE2N, YEATS4
Column: 13148_2023_1498_MOESM4_ESM.xlsx-S5-Gene

Genes (6): CHD4, EED, KANSL1, KANSL3, LSM11, UBE2N
Column: 13148_2023_1498_MOESM4_ESM.xlsx-S6-Gene

Paper: PMC10170782
